Paper: PMC2823137
Source: Rummagene, which extracts columns of genes from supplementary tables. Genes are given as human symbols even where the study used another organism, and not in the table's order.

Column: JETS-03-13.nxml--Unnamed_0
Caption: their functional role(s) in emergency response, and partaking in these role(s) during regular drills [**Table 3**]  Administrative competency levels of surveyed Florida healthcare providersAC1AC2AC3AC4AC5AC6AC7AC8
Genes (8): ADCY1, ADCY2, ADCY3, ADCY4, ADCY5, ADCY6, ADCY7, ADCY8
